Paper: PMC12560458
Gene lists read by software from the paper's tables and supplementary files (Rummagene). Names were converted to human gene symbols, whatever the organism studied; row order is not kept.

Column: 12885_2025_15163_MOESM2_ESM.xlsx-Sheet1-Antibody
Genes (11): TUBB3 COL25A1 GFAP CD109 CNP POU3F2 LOXL1 SOX2 OLIG2 PCNA ECM1

Column: 12885_2025_15163_MOESM9_ESM.xlsx-Sheet1-GENE
Genes (45): TP53BP1 ESRP1 TET2 LRP1B EZH2 TFPI2 FLI1 PHGDH GRHL2 EP300 TRIM3 SYK TIPE2 ING4 KDM6A SPRY4 TNFAIP3 ERRFI1 RBM10 NF1 DGCR8 MSI2 TSG101 KDM6B RP1 KMT2D SETD2 KDM3A ERBB3 SIRT5 SEMA3B PABPC1 LACTB CSF1R EPHB4 PDGFB RB1 ROS1 RASSF2 EGFR PIK3R1 PLXNB1 SOX6 KIF14 TP53

Column: 12885_2025_15163_MOESM10_ESM.xlsx-Sheet1-Gene_ID
Genes (337): LMO3 GSTCD ADGRA2 FGL2 PXDNL DNPH1 WDR45 RRAS RPS6KA4 ALG11 TTC9 ST8SIA3 MGP ZFR GDF15 TMEM178B PERP HS3ST5 COL8A2 MET ST8SIA2 MYH9 SSC5D JOSD2 ST3GAL4 PTPRZ1 DEPDC1 NNMT MPP4 CLCF1 TWIST2 HLA-B MMD2 NCAM1 GGACT ZNF334 ECM1 PIK3CD SULF2 OAS2 TPRG1L BZW1 ERO1B NAA15 XK ARRDC2 PLXND1 SRPX COMTD1 MLXIPL CPLX2 KDR BCAT2 IRAK2 MAN2B1 EFNA5 KCNC1 PLP2 POSTN CMKLR1 ICAM1 DECR2 NDEL1 GEM MN1 LRRN4CL GAL3ST4 SRGAP3 SLC8A3 ZNF107 NXPH4 EMILIN1 FABP5 CISD3 NBPF8 VRK2 SHISAL1 CSNK2A3 CA3 AHNAK2 PAX3 ABRAXAS1 NGFR TAX1BP3 MYO1C HMMR ITPR3 CKAP2 H6PD PDZD7 FUCA2 CARD19 PLAT KCNK6 ZBTB7A CELF3 EHD2 PPM1H PLA2R1 ABLIM3 FAM131C MYT1 PLAGL1 ELF4 WLS ISLR C22orf23 ZBTB8B DSEL TNFSF12 NTMT2 EBF1 TMEM163 RTP5 TMPRSS9 PLK2 THBS3 CHRNA7 CABCOCO1 TNFAIP2 OCEL1 PMP22 MAN1A1 MPZL2 USP24 RNF139 ANKRD35 DUSP23 TEK CHPF SOX11 SYNPO2 PLEC AJM1 PARVB TUBA4A ZNF780B ROBO4 SLC47A1 SLC8B1 MSMP MGAT1 NDC1 PAM RNF19A TOP2A CXXC4 ULBP2 KCNK3 RERE IGFBP7 SPSB3 SIPA1 KCNAB2 HTRA1 SALL2 TRIM38 XAF1 ARL2 GOLGA2 THAP12 TMEM184C LUM LPCAT4 BSN ZDHHC22 WEE1 EPHX4 SH3BGRL3 ELN MAMDC2 ZNF469 AGTR1 CPQ IFITM2 HSF4 FSTL1 OPLAH GLDN EPDR1 PMEL EML3 ZNF268 TOR4A CASP8 BEX1 FTL P2RX4 OBI1 HLA-C ST3GAL1 EMP3 CDIPT MAP3K6 HEPH LOXL1 IFITM1 SELENBP1 PCDH10 DCN ZNF91 TNXB RHBDF2 MAMSTR LRRC47 SACK1H PPARGC1A RNF113A ZNF724 NDUFV3 PTPN14 PSORS1C1 MINK1 DIS3 RABEP2 ELL2 NID1 DYNC1I1 PTGER4 NOS2 EPHA4 ELOVL7 ELAVL4 S100A6 ITGA3 HSPB6 CAST ANXA11 ISL2 LRRC63 LMNA MFAP2 SERPINF1 MICALL2 C6orf15 TAS1R1 COL13A1 WNK3 TNFRSF25 TBC1D8 GPAM CTSS MMP14 IGFBP6 TNFRSF14 TMBIM1 PARP10 CCHCR1 ADAMTSL5 EGR1 NR1H2 PCMTD2 ACP5 RPS15A IL17RD SORCS1 BTRC RAB32 TSPAN1 FAM133B FREM2 VAMP3 STAT5A FXYD5 PRKCD TPCN1 KCNB1 INAVA SLC10A3 NUPR1 HAVCR2 PRXL2B MPG BTBD19 THNSL2 SBSPON BMP2 STEAP1 TUSC1 STIM2 ARL10 PRDM8 NEU4 COL25A1 MMP9 PAX8 SDHAF4 ZNF827 PNPLA2 PROM1 NIBAN1 COL3A1 CALHM2 CGNL1 LAMB3 IPO11 ART3 GSDMD KCNJ9 VEZF1 IL17RC CADPS2 MIB2 KCNJ12 LANCL3 NADK STX3 ZNF736 MICB DKK1 TBC1D9 MLPH TMEM171 RPL22L1 SHC1 HOXA11 NBEA FAAP20 DYNLT3 KBTBD11 EIF4EBP1 RILP SP100 PSD4 JUP MIS18BP1 KIF13B CITED2 ESCO2 KBTBD8 HLA-F PLEKHG5 PROCR LRRC4 ZNF503 PAG1 PDGFRB
